Paper: PMC11053197
Gene lists read by software from the paper's tables and supplementary files (Rummagene). Names were converted to human gene symbols, whatever the organism studied; row order is not kept.

Column: main.nxml-Table_3-Gene
Genes (13): MT-ATP6 MT-ATP8 MT-CO1 MT-CO2 MT-CO3 MT-CYB MT-ND1 MT-ND2 MT-ND3 MT-ND4 MT-ND4L MT-ND5 MT-ND6
